Paper: PMC9764523
Source: Rummagene, which extracts columns of genes from supplementary tables. Genes are given as human symbols even where the study used another organism, and not in the table's order.

Column: 12864_2022_9062_MOESM11_ESM.docx-0-Nearby_gene
Caption: with SAF. All SNPs for SAF were tested for association with SR (Additional File **11**)  Additional file 11
Genes (5): CYP1A1 FANCA MMP27 NAT2 ZNF276

Column: 12864_2022_9062_MOESM8_ESM.docx-0-Nearby_gene
Caption: The results of the GWAS of SR are summarized in Additional File **8**  Additional file 8
Genes (12): ATP11A BNC2 EMX2 IRF4 MARCO MC1R PPARGC1B SLC45A2 SLC6A17 TIPARP TRPS1 TYR
